Gene lists read by software from the paper's tables and supplementary files (Rummagene). Names were converted to human gene symbols, whatever the organism studied; row order is not kept.

Genes (10): HLA-DRB1, SP1, ERF, SP5, BTNL2, SP4, ETV3, SP2, RS1, SP3
Column: v1.xml-Table_5-Unnamed_1

Paper: PMC9707613
